Paper: PMC10793395
Gene lists read by software from the paper's tables and supplementary files (Rummagene). Names were converted to human gene symbols, whatever the organism studied; row order is not kept.

Column: media-9.xlsx-1_Enriched_terms_AC_3-Genes_3
Genes (50): ABAT, ABHD3, ACSS1, ADAMTS20, APC, APOE, ARAP2, ATL2, ATP1A2, CACNA2D3, CAMK2G, CPEB3, CYP2J2, CYP7B1, DGKB, FHIT, FOLH1, FUT9, GABRB1, GABRG1, GLDC, GPLD1, GRIA2, GRIK2, GRIN2C, ITIH3, KCND2, MGAT4C, MTSS2, NCOA1, NRXN1, NTSR2, PDE8B, PER3, PLPP3, PNPLA7, PRKN, PRODH, PTCH1, PTPRD, RBMS3, RCAN2, RORA, SAT1, SLC1A2, SLC25A18, SLC6A11, SLC7A11, ST6GALNAC5, TTYH1

Column: media-9.xlsx-2_Enriched_terms_A_AC_4-Genes_1
Genes (54): AEBP1, AKAP12, ALK, ANK2, ANO6, ASAP3, BMAL2, CD44, CDK14, CDO1, CHST9, CLU, CNN3, DGKI, ESYT1, FMN1, FN1, FXYD1, GCNT2, HSPB1, IGSF11, IL1RAPL1, KLF6, LGALS3, LRRC55, NAV2, NEBL, NEDD9, NTNG1, P3H2, PCBP3, PDZRN3, PFKFB3, PLCE1, PPAT, PRKAG2, PTPN9, PTPRT, RAB3B, ROBO2, ROCK2, ROR1, RPS6KA2, SCN7A, SERPINF1, SLC38A1, SLC5A3, SLC8A1, SORBS1, SULF1, SVIL, SYNPO2, USP53, VIM

Column: media-9.xlsx-2_Enriched_terms_A_AC_4-Genes_3
Genes (31): ADAMTS20, ATP1A2, CAMK1D, CDH10, DGKB, DOCK4, DPYD, FUT9, GRIN2B, GRM3, HDAC9, HIP1, ITIH3, KCND2, KCNMA1, LYPD6, MGAT4C, PDE8B, PHLPP1, PLCB1, PLD1, RGS7, RORA, SLC1A2, SLC38A3, SLC6A11, SLC7A10, SLCO1C1, SORCS2, TRPM3, ZNF521

Column: media-9.xlsx-3_Enriched_terms_AC_5-Genes_1
Genes (36): AK9, BMP6, CACNB2, CPNE8, DDX5, DMC1, DOCK8, EDNRA, EYA2, GLIS3, ITGB4, KCNK10, MOB3B, MR1, NAA15, NRG1, P2RX6, PACRG, PAK3, PALLD, PAM, PDE5A, PFKFB3, RBPJ, RDX, SEMA6A, SORBS1, SVIL, SYNPO2, TGFBR1, TPM1, TRERF1, TTC28, VEPH1, VIM, ZFP36L1
